Paper: PMC6317061
Gene lists read by software from the paper's tables and supplementary files (Rummagene). Names were converted to human gene symbols, whatever the organism studied; row order is not kept.

Column: CJP2-5-25-s002.xlsx-SupTable_9_Frequent_CNAs-Breast_cancer_metastasis_to_gynaecological_organs_a_clinico-pathological_and_molecular_profiling_study
Caption: CK8/18, CK5/6, CK14, p53, androgen receptor (AR), FOXA1, and GATA3 (see supplementary material, Table **S1**)  Table S1. Antibody details and scoring methods 66 Table S2. Cases that underwent aCGH Table S3. Characteristics of matched cases Table S4. Sequencing statistics Table S5. Clinical and pathology characteristics – comparison of ILC versus IC‐NST Table S6. Distribution of GMs Table S7. All immunohistochemistry data Table S8. Ki67 scores of primary breast tumours Table S9. Frequent copy‐number gains Table S10. Nanostring cancer copy‐number variation (CNV) panel integer copy‐number results Table S11. Sequencing data  Click here for additional data file
Genes (7): CCND1 CDK4 CDK6 FGFR1 MDM2 MDM4 MYC

Column: CJP2-5-25-s002.xlsx-SupTable_10_Nanostring_CNV_data-Breast_cancer_metastasis_to_gynaecological_organs_a_clinico-pathological_and_molecular_profiling_study; CJP2-5-25-s002.xlsx-SupTable_10_Nanostring_CNV_data-Unnamed_7
Genes (87): AKT2 AKT3 APC AR AURKA BBC3 BCL2L1 BCL2L2 BIRC2 BRCA1 BRCA2 CCND1 CCND2 CCNE1 CDK4 CDK6 CDKN1A CDKN2A CDKN2C CRKL CSMD1 DCC DCUN1D1 DYRK2 E2F3 EEF1A2 EGFR ERBB2 FADD FGFR1 FHIT FOXO1 GAB2 GPC5 GRB2 HMGA2 IGF1R IRS2 ITGB4 JUN KDR KIT KRAS LTO1 MAGI3 MAP2K4 MAP3K5 MAPK7 MCL1 MDM2 MDM4 MELK MET MITF MYB MYC MYCL MYCN NCOA3 NF1 NKX2-1 NKX2-8 NSD3 PAX9 PDE4D PDGFRA PIK3CA PRKCI PRKN PTEN PTPRD RB1 REG4 REL RPS6KB1 SHH SKP2 TCIM TERT TP53 TP73 TRAF2 VEGFA WT1 YAP1 YWHAZ ZNF217

Column: CJP2-5-25-s002.xlsx-SupTable_11__Sequencing_data-Unnamed_9
Genes (181): ABL2 AJUBA ALK ANKS1B APC AR AREG ARHGAP26 ARID1A ARID1B ASXL1 ATM ATRX AXIN1 BCL6 BCORL1 BIRC7 BPTF BRD3 BRIP1 CARD11 CBFB CBLC CCSER1 CDH1 CDH5 CDH6 CDKN1C CEBPA CHD1 CHD8 CHEK2 CREBBP CYP2C19 CYP2D6 DDR2 DDX11 DIS3L2 DMTF1 DYRK1B ELF3 EP400 EPAS1 EPHA5 EPHA6 EPHB6 EPPK1 ERBB3 ERC1 ERCC2 ESR1 ETV1 ETV5 EWSR1 EZH2 FADD FANCA FANCG FANCM FAT1 FGFR1 FGFR3 FGFR4 FLT3 FLT4 FOXA2 FOXK2 GNAQ GOLGA5 GOLGA8B GPC5 GRB7 GSTM1 GUCY1A2 HNF1A HOOK3 HOXA3 HSP90AA1 HSP90AB1 IGF1R IGF2R IL6ST IL7R INSR IRS2 JAK2 JAK3 KAT6A KDM2A KDM5A KDR KIF5B KIT KMT2A KMT2B KMT2C KMT2D LETM1 LIFR LRP1B MAFA MAP2K1 MAP2K4 MAP3K1 MAP3K11 MAP3K5 MECOM MED12 MED12L MED13 MET MMACHC MPL MRPL4 MSH6 MST1 MTDH MYO5B MYOC NCOA4 NCOR1 NF2 NLRP2 NOTCH2 NOTCH3 NOTCH4 NR4A3 NSD1 NSD3 PAK2 PAK4 PAX9 PBRM1 PDGFRA PHF12 PHLPP2 PIK3CA PIK3CG PMS1 PMS2 POLQ PRDM9 PRF1 PRG4 PTPRN2 RAB25 RAD50 RB1 RECQL4 RET RHBDF2 RICTOR ROBO2 ROS1 RPL22 RUNX1 SDHA SDHB SDHC SLX4 SMC1A STAT5B TBX3 TGFBR2 TMEM127 TNFAIP3 TP53 TRIM24 TRRAP TSHZ2 U2AF1 UGT1A1 UHRF2 VEGFA VEZF1 WDCP WNT10A WRN XPA YAP1 ZRSR2

Column: CJP2-5-25-s002.xlsx-SupTable_11__Sequencing_data-Unnamed_53
Genes (179): ABL2 AJUBA ALK ANKS1B APC AR AREG ARHGAP26 ARID1A ARID1B ASXL1 ATM ATRX AXIN1 BCL6 BCORL1 BIRC7 BPTF BRD3 BRIP1 CARD11 CBFB CBLC CCSER1 CDH1 CDH5 CDH6 CDKN1C CEBPA CHD1 CHD8 CHEK2 CREBBP CYP2C19 CYP2D6 DDR2 DDX11 DIS3L2 DMTF1 DYRK1B ELF3 EP400 EPAS1 EPHA5 EPHA6 EPHB6 ERBB3 ERC1 ERCC2 ESR1 ETV1 ETV5 EWSR1 EZH2 FADD FANCA FANCG FANCM FAT1 FGFR1 FGFR3 FGFR4 FLT3 FLT4 FOXA2 FOXK2 GNAQ GOLGA5 GOLGA8B GPC5 GRB7 GSTM1 GUCY1A2 HNF1A HOOK3 HOXA3 HSP90AA1 HSP90AB1 IGF1R IGF2R IL6ST IL7R INSR IRS2 JAK2 JAK3 KAT6A KDM2A KDM5A KDR KIF5B KIT KMT2A KMT2B KMT2C KMT2D LETM1 LIFR LRP1B MAFA MAP2K1 MAP2K4 MAP3K1 MAP3K11 MAP3K5 MECOM MED12 MED12L MED13 MET MMACHC MPL MRPL4 MSH6 MST1 MTDH MYO5B MYOC NCOR1 NF2 NLRP2 NOTCH2 NOTCH3 NOTCH4 NR4A3 NSD1 NSD3 PAK2 PAK4 PAX9 PBRM1 PDGFRA PHF12 PHLPP2 PIK3CA PIK3CG PMS1 PMS2 POLQ PRDM9 PRF1 PRG4 PTPRN2 RAB25 RAD50 RB1 RECQL4 RET RHBDF2 RICTOR ROBO2 ROS1 RPL22 RUNX1 SDHA SDHB SDHC SLX4 SMC1A STAT5B TBX3 TGFBR2 TMEM127 TNFAIP3 TP53 TRIM24 TRRAP TSHZ2 U2AF1 UGT1A8 UHRF2 VEGFA VEZF1 WDCP WNT10A WRN XPA YAP1 ZRSR2
